Paper: PMC10611451
Gene lists read by software from the paper's tables and supplementary files (Rummagene). Names were converted to human gene symbols, whatever the organism studied; row order is not kept.

Column: Table2.DOCX-0-Gene
Caption: Click here for additional data file
Genes (105): CAPN3, CHRNA1, CRPPA, CFL2, SYNE1, POMT1, CACNB4, CAV3, LAMA2, DYSF, BCHE, TCAP, AMPD1, SIL1, CHMP2B, POMGNT1, OPTN, NEB, VAPB, PRICKLE1, SETX, DNAJB6, MATR3, FIG4, PLEC, SLC1A3, MYOT, TPM2, HNRNPA1, SOD1, AGRN, ABCB7, APTX, POMT2, UBQLN2, SIGMAR1, FTL, ALS2, SGCG, MUSK, EMD, VAMP1, PFN1, KBTBD13, TIMM8A, KCNA1, TRIM32, SLC30A10, CYP27A1, TAF1, MTM1, TDP1, CRYAB, FUS, ATP1A3, ISCU, SPART, CHRNE, FKRP, ATP2A1, VCP, TARDBP, COLQ, TMEM43, ANO5, CHAT, TOR1A, SGCD, ACTA1, TTN, SYNE2, DES, RYR1, GFPT1, FKTN, SCN4A, DOK7, POLG, LARGE1, SACS, TNNT1, SGCE, PUS1, TPM3, FLNC, LAMP2, SGCA, CHRNB1, FHL1, LDB3, CHRND, TRAPPC11, GNE, TTPA, LMNA, CLCN1, BAG3, SELENON, ANG, DPAGT1, ATM, SGCB, RAPSN, MYH7, DMD
